Gene lists read by software from the paper's tables and supplementary files (Rummagene). Names were converted to human gene symbols, whatever the organism studied; row order is not kept.

Genes (2401): AADAT, ABCG1, ABHD13, ABHD14A, ABHD15, ABHD18, ABHD8, ABITRAM, ABL1, ABRAXAS1, ABT1, ACAA1, ACADM, ACADVL, ACAP2, ACAT1, ACBD3, ACCS, ACLY, ACOT13, ACOT6, ACOX3, ACP3, ACSM1, ACSM3, ACTN2, ACTR2, ACTR6, ACYP1, ACYP2, ADAM10, ADAM19, ADAM21, ADAM22, ADAM33, ADAMTS13, ADAMTS18, ADAMTS6, ADAMTS7, ADAMTS8, ADAMTSL1, ADARB2, ADAT1, ADAT2, ADD3, ADGRA1, ADGRF4, ADGRV1, ADH1B, ADHFE1, ADNP2, ADPRHL1, ADRA1A, ADRB2, ADSL, AFG2A, AGAP4, AGBL2, AGGF1, AGMO, AGPAT3, AGRN, AIF1L, AIRE, AK7, AKAP3, AKAP8, AKIP1, AKR1C1, ALCAM, ALDH1L2, ALDH2, ALDH5A1, ALDH8A1, ALG10, ALKBH1, ALOX5, ALOX5AP, ALPK1, ALS2CL, AMACR, AMPD2, AMT, ANAPC13, ANAPC4, ANGEL2, ANGPT2, ANGPTL1, ANGPTL5, ANKMY2, ANKRD12, ANKRD2, ANKRD24, ANKRD26, ANKRD30B, ANKRD30BL, ANKRD36, ANKRD36B, ANKRD65, ANKRD9, ANKS6, ANO3, ANO7, ANO8, ANP32E, ANTXR2, AP1M2, AP1S1, AP1S3, AP3B2, APBB1IP, APLNR, APMAP, APOL2, ARAP2, ARF4, ARFGAP1, ARHGAP22, ARHGAP25, ARHGAP26, ARHGAP28, ARHGAP29, ARHGAP32, ARHGAP8, ARHGDIG, ARHGEF25, ARHGEF26, ARHGEF3, ARHGEF35, ARHGEF4, ARHGEF7, ARL16, ARL4A, ARL5B, ARL6IP6, ARSA, AS3MT, ASAH1, ASAH2, ASAH2B, ASB1, ASB2, ASIC3, ASNS, ASNSD1, ASPDH, ASPH, ASTE1, ATE1, ATG13, ATG14, ATG5, ATG7, ATOH8, ATP13A2, ATP2B4, ATP4A, ATP5MC3, ATP5PD, ATP6V1E2, ATP6V1F, ATP9A, AVPI1, AXDND1, AXIN1, AZIN2, B3GALT4, B3GALT5, B4GALNT1, B4GALT4, BACH2, BAG1, BAG3, BAIAP3, BARD1, BBIP1, BBOX1, BCAR1, BCKDHB, BCL2L2, BCR, BDKRB2, BEST1, BET1L, BHLHE41, BICC1, BICD1, BIN2, BLCAP, BLMH, BLOC1S1, BLOC1S5, BLZF1, BMAL2, BMP2K, BMP4, BMS1, BNC1, BNIP2, BORCS7, BORCS8, BPHL, BPTF, BRD10, BRD9, BRINP2, BRINP3, BRIX1, BRMS1, BRWD1, BTBD1, BTBD16, BTC, BTN2A1, BTN2A2, BTN3A2, BTN3A3, BTNL3, BUD31, BZW2, C11orf96, C11orf97, C12orf60, C12orf75, C15orf40, C17orf107, C17orf58, C17orf75, C19orf12, C1GALT1C1L, C1QTNF4, C1QTNF6, C1orf159, C1orf52, C1orf74, C2CD4C, C2orf66, C2orf68, C2orf76, C3orf62, C4orf50, C5orf22, C5orf34, C5orf63, C6orf118, C6orf62, C8orf34, C8orf82, C9, C9orf78, CA3, CABCOCO1, CABP7, CACHD1, CACNA1B, CACNA1I, CACNG8, CACUL1, CADM2, CADPS2, CALHM1, CALHM2, CALML3, CAMLG, CAP2, CAPN11, CAPN13, CAPN2, CAPS2, CARD8, CARMIL3, CARS2, CASP6, CASP7, CASQ2, CASS4, CATSPERE, CAVIN1, CBLN3, CBR3, CBS, CBX6, CCDC14, CCDC144A, CCDC152, CCDC171, CCDC190, CCDC57, CCDC66, CCDC7, CCDC71, CCDC74B, CCDC86, CCN3, CCN4, CCNT2, CCSAP, CCT7, CCT8, CD151, CD200, CD247, CD274, CD38, CD48, CD59, CD81, CD83, CD8A, CDA, CDC50B, CDC7, CDCA7L, CDH1, CDH13, CDH19, CDH20, CDH22, CDH4, CDH7, CDH9, CDHR1, CDK10, CDK5RAP3, CDKL4, CDKN1C, CDKN3, CDRT4, CEACAM19, CEBPA, CELF5, CEMIP, CENPM, CENPP, CENPQ, CEP126, CEP128, CEP170, CEP170B, CEP295, CEP41, CEP63, CEP68, CEP85L, CERS3, CERS6, CES1, CFAP107, CFAP20, CFAP97, CFHR4, CFL2, CGB2, CHADL, CHCHD5, CHD1, CHGA, CHL1, CHLSN, CHML, CHMP2A, CHMP3, CHPT1, CHRD, CHRFAM7A, CHRM5, CHRNA1, CHRNA5, CHRNB1, CHRND, CHST1, CHST3, CHST5, CHSY1, CHSY3, CHTOP, CIB1, CIBAR1, CIMAP1A, CIMAP3, CIMIP6, CITED4, CKS2, CLDN23, CLDN24, CLEC12A, CLEC2A, CLGN, CLIC6, CLMN, CLN8, CLTCL1, CLXN, CLYBL, CMC2, CMPK1, CMTM3, CMTM7, CNGB3, CNIH1, CNKSR1, CNN3, CNNM2, CNOT7, CNTN2, CNTN6, CNTNAP4, COCH, COG5, COL14A1, COL23A1, COL24A1, COL25A1, COL26A1, COL2A1, COL6A1, COL7A1, COLGALT1, COMMD10, COMMD7, COPB2, COQ4, COQ7, COQ8B, COQ9, CORO6, COX16, COX6C, COX7A2L, CPA1, CPAP, CPLANE2, CPNE2, CPNE3, CPNE4, CPNE5, CPNE8, CPS1, CPT1B, CPVL, CRACR2B, CREG2, CRELD1, CRIPT, CRIPTO, CRK, CROCC, CRPPA, CRTAC1, CRTAP, CRTC2, CRYBB2, CRYBG1, CRYGA, CRYGC, CRYGD, CRYL1, CSE1L, CSGALNACT1, CSGALNACT2, CSNK1G2, CSPG5, CST1, CSTF2T, CTAGE15, CTAGE6, CTNNA2, CTNND1, CTSB, CTSF, CTSK, CTSO, CTSZ, CTTN, CTU2, CTXND1, CUL2, CUX1, CWC22, CWF19L1, CWF19L2, CYB5R1, CYBA, CYLC2, CYP1A1, CYP1B1, CYP26B1, CYP27C1, CYP2A7, CYP2C19, CYP2D6, CYP4F11, CYP4F12, CYP4F2, CYP4F3, CYP4V2, CYTH4, CZIB, DAAM1, DAAM2, DAPK3, DBNDD1, DBNL, DCAF6, DCBLD2, DCC, DCDC2, DCLRE1B, DCT, DCTD, DDAH1, DDB2, DDIT4L, DDOST, DDX11, DDX51, DEAF1, DECR2, DEDD2, DEF6, DEF8, DEFA3, DEFB134, DENND10, DENND2B, DENND2D, DENND4B, DENND6B, DEPDC1B, DEPTOR, DESI1, DET1, DEUP1, DEXI, DFFB, DGCR6, DGKQ, DHODH, DHRS1, DHRS4, DHRS4L2, DHX33, DHX38, DIABLO, DIO3, DIRAS2, DIS3L, DLEU7, DMAC2, DMRT2, DMRT3, DNAAF1, DNAAF9, DNAI7, DNAJC10, DNAJC24, DNAJC27, DNALI1, DNMT3B, DNPH1, DOCK7, DOCK9, DOK7, DPY19L2, DPYSL4, DRAM2, DRC3, DRC4, DRC5, DRD1, DRD5, DRG2, DSC1, DSCC1, DTX1, DTYMK, DUSP6, DUT, DYNC1LI1, DYNC2I1, DZIP1, DZIP3, E2F3, EAF2, EBLN2, EBPL, ECHDC1, ECHDC2, ECI2, ECPAS, EDNRB, EEF1E1, EEIG2, EFCAB5, EFHB, EFR3A, EFS, EGFR, EGLN1, EID2B, EID3, EIF2B2, EIF3C, EIF3CL, EIF3F, EIF5AL1, ELF1, ELMOD1, ELOVL4, ELP1, EMB, EMC1, EMCN, EME2, EML1, EML2, ENO2, ENO3, ENOPH1, ENPEP, ENPP4, ENPP5, ENTPD3, EOGT, EP300, EPAS1, EPB41L2, EPC1, EPHB1, EPN3, EPS15L1, EQTN, ERBB3, ERGIC1, ERI1, ERICH1, ERMP1, ERP29, ERV3-1, ESRRG, ETAA1, ETFDH, ETFRF1, ETS2, ETV1, ETV6, EXO5, EXOC1, EXOC3, EXOC6B, EXTL1, EYA4, EZR, F2, F2RL1, F3, F7, FAAH, FAAP20, FABP1, FAH, FAHD1, FAHD2B, FAM114A2, FAM131B, FAM131C, FAM149A, FAM153A, FAM167A, FAM170A, FAM171B, FAM177A1, FAM180B, FAM181A, FAM184A, FAM194C, FAM20B, FAM216B, FAM229B, FAM78B, FAM81A, FAM86B1, FAM86B2, FANK1, FARP2, FARS2, FASTK, FASTKD4, FAT1, FAT4, FBLN7, FBP1, FBXL4, FBXL7, FBXO15, FBXO21, FBXO25, FBXO28, FBXO3, FBXO34, FBXO41, FBXO44, FBXO45, FCGR2A, FCGR3A, FCN2, FCRLB, FDX2, FEM1A, FFAR4, FGD4, FGD5, FGF11, FGF2, FGF23, FGF7, FGF9, FGFBP3, FGFRL1, FHL3, FHOD3, FIBIN, FIGN, FKBP4, FLAD1, FLNB, FLNC, FMN2, FMNL2, FN3K, FNDC11, FNDC7, FOCAD, FOXD4, FOXG1, FOXO1, FOXRED1, FOXS1, FREM2, FSHR, FTCDNL1, FUCA2, FUZ, FXR1, FXYD2, FZD7, G2E3, G3BP1, GABRA1, GABRA2, GAL3ST2, GALNS, GALNT15, GALNT18, GALNT2, GALNT3, GALNT4, GALNT8, GALNT9, GALNTL5, GALR1, GAPVD1, GAR1, GBA3, GBF1, GCAT, GCLM, GCNT1, GDA, GDAP2, GDPD5, GEMIN6, GET1, GFPT2, GGA3, GGACT, GHITM, GID4, GIGYF1, GIMAP2, GINM1, GIPR, GLB1, GLCCI1, GLCE, GLO1, GLRX, GLRX2, GLRX3, GLRX5, GLS2, GLYATL1B, GLYR1, GMCL1, GMNN, GNA11, GNA15, GNAQ, GNB1L, GNB5, GNG10, GNG4, GNLY, GNMT, GNPAT, GNPTAB, GNRHR, GOLGA6L4, GOLGA8A, GOLGA8B, GOLGA8R, GOLGB1, GOLIM4, GOPC, GPC1, GPI, GPR12, GPR135, GPR155, GPR157, GPR161, GPR26, GPR27, GPR39, GPR55, GPR63, GPR65, GPR83, GPRIN1, GPRIN3, GPX3, GPX5, GRAP, GREM1, GREM2, GRID2IP, GRIN2A, GRIP2, GRK4, GRK7, GSDME, GSKIP, GSTM1, GSTM2, GSTM5, GSTO1, GSTO2, GSTT2, GSTT2B, GSTZ1, GTF2A1L, GTF2A2, GTPBP10, GTPBP3, GTSF1, GUCY1A1, GUF1, GXYLT1, GZF1, H2AC7, H2BC4, H3-3A, H4C8, HACD1, HACE1, HACL2, HADH, HADHA, HADHB, HAGH, HAO2, HAPLN2, HAPLN3, HARS2, HAS1, HAT1, HAVCR1, HBQ1, HBS1L, HBZ, HCRTR2, HDHD2, HEATR5A, HEBP2, HECTD2, HECTD4, HEMK1, HERC1, HERPUD2, HES4, HES6, HEY1, HFM1, HGFAC, HHAT, HHIPL1, HIBADH, HIBCH, HIC1, HKDC1, HLCS, HMGCLL1, HMGCS1, HOGA1, HOXA13, HP, HPCA, HPF1, HPGDS, HPR, HPSE, HRH3, HRNR, HS3ST3B1, HSD17B8, HSDL1, HSF2, HSP90AB1, HSPA4L, HSPA5, HSPA9, HTR1F, HYAL3, ICAM3, ICE1, IER3IP1, IFI44L, IFIT2, IFITM2, IFNAR2-IL10RB, IFNE, IFT140, IFT74, IFT88, IGF2R, IGFALS, IGFBP7, IGLON5, IHO1, IK, IL10RB, IL17RC, IL17REL, IL33, IMMT, INA, INAFM1, INF2, INO80B, INSM2, INSYN1, INSYN2A, INSYN2B, INTS13, IP6K2, IPMK, IQCB1, IQUB, IRAK2, IREB2, IRF6, IRS2, ISLR2, ISOC1, IST1, ITGA2, ITGA6, ITGA7, ITGAX, ITGB3BP, ITGB4, ITIH2, ITPA, ITPR2, ITPRID1, JAGN1, JAKMIP3, JAZF1, JKAMP, JMJD8, JPH1, JPH2, JRK, KALRN, KARS1, KAT14, KAT2B, KBTBD4, KBTBD8, KCNA5, KCNC2, KCNE3, KCNG3, KCNH6, KCNJ10, KCNJ4, KCNJ6, KCNK17, KCNK6, KCTD12, KDM4B, KERA, KIAA0040, KIAA0319, KIAA0319L, KIAA0513, KIAA0825, KIAA0930, KIAA1549, KIAA1614, KIAA1671, KIAA2012, KIF13A, KIF16B, KIF1A, KIF20B, KIF24, KIF6, KIFAP3, KIN, KISS1, KL, KLF4, KLHDC4, KLHL24, KLK5, KLKB1, KLRC2, KLRG2, KNCN, KNDC1, KNOP1, KPNA2, KRABD2, KRI1, KRR1, KRT19, KRT80, KRTAP5-4, KSR2, KYAT3, L1TD1, L3MBTL2, LACTB, LACTB2, LAMB3, LASP1NB, LBH, LCA5L, LCLAT1, LDHAL6A, LDHC, LEKR1, LGALS13, LHFPL6, LIAS, LIFR, LIG4, LINC02798, LINGO3, LINS1, LIPA, LIPG, LMAN2L, LMBRD1, LNP1, LNPK, LOC400499, LOC441239, LONP1, LONRF1, LPAR3, LPGAT1, LPIN1, LPIN2, LPL, LPXN, LRFN5, LRGUK, LRIT3, LRP11, LRP4, LRP8, LRPAP1, LRR1, LRRC1, LRRC17, LRRC2, LRRC20, LRRC23, LRRC31, LRRC45, LRRC55, LRRC57, LRRC58, LRRC8B, LRRC8D, LRRC8E, LRRCC1, LRRK1, LSM14A, LSM7, LSMEM2, LSP1, LTF, LURAP1L, LXN, LYN, LYPD3, LYPD6, LYRM4, LYRM9, LYSMD3, LZTR1, M6PR, MAB21L3, MAD2L1, MADD, MAGEF1, MAGI3, MALRD1, MAN2A1, MAN2C1, MANSC4, MAP10, MAP1LC3B, MAP3K21, MAP3K4, MAP3K7, MAP4K5, MAPDA, MAPK11, MAPK12, MAPK6, MAPK9, MAPKAPK5, MARCHF10, MARCHF11, MARCHF8, MARVELD1, MB, MBD1, MC1R, MC4R, MCEE, MCFD2, MCHR2, MCM6, MCMDC2, MCOLN3, MCPH1, MDK, MDP1, MEAK7, MED21, MED30, MEI1, MEIOB, MEPE, METRN, METTL27, METTL2A, MFAP3, MFGE8, MFSD11, MFSD12, MGAT3, MGAT5B, MIA2, MICU3, MIIP, MINDY2, MINK1, MIS12, MITF, MIX23, MKRN2, MLC1, MLH3, MLIP, MLKL, MLXIP, MMD2, MNS1, MNT, MOCS1, MOGS, MORC1, MORF4L1, MORN4, MOS, MOV10L1, MOXD1, MPI, MPP7, MPV17L, MR1, MREG, MRFAP1L1, MRFAP1L2, MRGBP, MRLN, MRNIP, MRPL19, MRPL21, MRPL34, MRPL39, MRPL42, MRPL48, MRPL53, MRPL55, MRPS18C, MRPS5, MRPS7, MRS2, MS4A14, MS4A4A, MSH3, MSH4, MSL1, MSR1, MT1A, MT1G, MT1M, MTAP, MTCH2, MTFMT, MTFP1, MTHFD1L, MTHFD2, MTHFS, MTHFSD, MTIF3, MTLN, MTMR7, MTMR9, MTRF1, MTRF1L, MTRR, MTURN, MUC2, MUC20, MUC5AC, MX1, MXD3, MXI1, MXRA8, MYADML2, MYCT1, MYEF2, MYH3, MYL6B, MYLIP, MYO5A, MYOM2, MYOZ2, MYSM1, MZT1, N4BP2, NAA16, NAAA, NAALAD2, NAE1, NAGK, NALF1, NANP, NAPEPLD, NARS2, NAXD, NAXE, NBN, NBPF3, NCAPD2, NCAPH2, NCK1, NDUFA2, NDUFA5, NDUFA6, NDUFB3, NDUFS5, NDUFV2, NEB, NECAB2, NECTIN2, NEDD4, NEIL2, NEK1, NETO1, NEUROD1, NFAM1, NFYB, NFYC, NGRN, NHERF2, NID1, NINL, NIPA2, NIPAL1, NIPSNAP3A, NIT1, NKAIN1, NKAIN4, NKAPL, NKD2, NLGN2, NLRP6, NMBR, NMD3, NMNAT1, NMU, NMUR1, NOA1, NOC3L, NOG, NOL4, NOPCHAP1, NOS2, NOTUM, NOXRED1, NPAP1, NPFFR2, NPHP3, NPIPA2, NPIPA3, NPIPA5, NPIPB7, NPPA, NPRL2, NPRL3, NPSR1, NPTXR, NR1H3, NRCAM, NRG4, NRSN1, NRTN, NSMCE4A, NSUN2, NSUN4, NT5C, NT5C3B, NT5DC3, NT5DC4, NT5E, NTAN1, NTM, NTN1, NTPCR, NTSR1, NUBP2, NUDCD2, NUDT14, NUDT17, NUDT2, NUDT6, NUP107, NUP43, NUP50, NUP54, NUP62, NUP88, NUPR1, NUSAP1, NUTF2, NUTM2B, NUTM2D, NUTM2E, NWD1, OAS3, OCA2, ODAD1, ODF1, OGFOD3, ONECUT2, OR10G7, OR13A1, OR14C36, OR1R1, OR2A5, OR2A7, OR2B8, OR2L13, OR2L2, OR2L3, OR2L5, OR2M2, OR2T1, OR2W3, OR3A2, OR4F21, OR52K2, OR5D14, OR5K1, OR5K2, OR6B3, OSBPL11, OSBPL6, OSGIN2, OTUD7A, P2RY1, P2RY11, PAAF1, PACC1, PACSIN3, PADI1, PAFAH1B2, PAK1IP1, PAMR1, PAN2, PANX1, PAOX, PAQR3, PAQR8, PARP3, PARS2, PASK, PAX7, PAX8, PBXIP1, PCCA, PCCB, PCDHA10, PCDHA11, PCDHA12, PCDHA13, PCDHA2, PCDHA4, PCDHA7, PCDHA8, PCDHA9, PCDHB10, PCDHGA1, PCED1B, PCM1, PCMT1, PCMTD2, PCNT, PCOLCE2, PCSK1, PCSK2, PDCD1LG2, PDE1A, PDE8B, PDE9A, PDGFD, PDIA2, PDLIM3, PDLIM4, PDP2, PDPK1, PDSS1, PDXP, PEBP1, PEG10, PENK, PERM1, PERP, PEX6, PFDN2, PFKL, PGA3, PGA4, PGBD1, PGGHG, PHACTR2, PHF10, PHLDA1, PHLDA2, PHLDA3, PHLDB2, PHLDB3, PHLPP2, PHYHIPL, PI15, PI16, PIBF1, PIGB, PIGG, PIGM, PIGP, PIGS, PIGV, PIK3C2G, PIK3C3, PINLYP, PIP4K2C, PITHD1, PIWIL2, PIWIL4, PKNOX2, PKP2, PLA2G4A, PLAC8, PLCH1, PLCL2, PLCXD2, PLD6, PLEKHA2, PLEKHB1, PLEKHG1, PLEKHH2, PLEKHO2, PLGLB1, PLGLB2, PLIN3, PLIN4, PLK2, PLOD1, PLPP7, PLPPR4, PLSCR4, PMAIP1, PMS1, PMS2, PNMA8A, PNMA8B, PNPO, POC1B, POLDIP2, POLI, POLR1B, POLR2J2, POLR2M, POLR3A, POLR3C, POLR3G, POLR3H, POM121L2, POMC, POP4, POTEF, POU1F1, POU2AF3, PPARGC1B, PPFIA1, PPFIA2, PPIL3, PPIL4, PPL, PPM1A, PPM1F, PPM1J, PPM1L, PPM1N, PPOX, PPP1R13B, PPP1R14C, PPP1R2, PPP2R2C, PPP2R3C, PPP3CA, PPP4R2, PPP4R4, PPP6R2, PPWD1, PRADC1, PRDX2, PRDX5, PRELID2, PRICKLE1, PRIMPOL, PRKAR2A, PRKCA, PRKCD, PRKCQ, PRKG1, PRKRA, PRLR, PRMT6, PROKR2, PROM1, PRPH2, PRPSAP1, PRSS3, PRSS51, PRSS56, PRXL2B, PSCA, PSD4, PSMA2, PSMB5, PSMC3, PSMD13, PSMD14, PSME3IP1, PSMG1, PTBP2, PTDSS2, PTGDR, PTGER2, PTGER3, PTGR1, PTK6, PTPMT1, PTPN12, PTPN13, PTPRN, PTPRN2, PTTG1IP, PTX3, PVRIG, PWP2, PXDC1, PXMP2, PXN, PXYLP1, PYGB, QDPR, QPRT, QRFPR, QRSL1, QSOX2, R3HCC1L, RAB23, RAB27B, RAB29, RAB36, RAB3GAP2, RAB3IL1, RAB5A, RAB6A, RABGAP1, RAC3, RALGAPA1, RANBP1, RANBP6, RAP2B, RARS1, RASA4, RASA4B, RASD2, RASGEF1C, RASSF1, RASSF3, RASSF4, RASSF7, RAVER1, RB1, RBAK, RBAK-RBAKDN, RBBP5, RBBP9, RBCK1, RBIS, RBL2, RBM17, RBM43, RBM44, RBM6, RBMXL1, RBPJ, RCCD1, RCN1, RCVRN, RDH16, RECQL4, REEP1, REEP2, RESP18, RET, RETREG2, REXO4, RFK, RFPL2, RFT1, RFWD3, RFX8, RGMA, RGMB, RGPD1, RGPD8, RGS10, RGS14, RGS3, RGS9, RGSL1, RHOJ, RHOT1, RHOT2, RHPN1, RIC8A, RIMS2, RINL, RIPK2, RIPOR2, RIT2, RMDN1, RMI2, RMND5A, RNASEL, RNF113B, RNF130, RNF144B, RNF149, RNF17, RNF170, RNF182, RNF2, RNF227, RNF38, RNF7, RNGTT, RNH1, ROPN1B, ROR2, RORA, ROS1, RP9, RPA1, RPA3, RPAIN, RPL10A, RPL12, RPL22L1, RPL7L1, RPL9, RPLP0, RPN1, RPP38, RPRML, RPS10-NUDT3, RPS17, RPS18, RPS20, RPS26, RPS28, RPS3, RPS6KA5, RRBP1, RRH, RRM1, RRM2B, RRP12, RSAD1, RSPH3, RSPO1, RSPO2, RSPO4, RSRC2, RTF2, RTKN2, RUMY2, RUNDC3A, RUNDC3B, RUNX1, RWDD2B, RXRG, RYR1, S100A13, S100B, S100P, SAA1, SACS, SAMD10, SAMD15, SAMD8, SARM1, SAT2, SAXO4, SBK1, SCARB2, SCART1, SCCPDH, SCFD1, SCLT1, SCN11A, SCN8A, SCN9A, SCRG1, SCYL3, SDC2, SDCBP2, SDCCAG8, SDHAF4, SDHC, SDR39U1, SEC16B, SEC23A, SEC23B, SEC24C, SEC61A2, SEL1L2, SELENOO, SELENOP, SEMA3D, SEMA4F, SEMA6A, SEMA6B, SEMA6C, SENP7, SEPTIN12, SEPTIN2, SERAC1, SERINC1, SERPINA5, SERPINE1, SERPING1, SERTAD1, SERTAD4, SETD4, SF3B2, SFRP5, SFTPA2, SFTPD, SFXN5, SGCD, SGCZ, SGSM2, SH2D1B, SH2D4B, SH3BGR, SH3BP5, SH3GL3, SH3RF1, SH3RF2, SHB, SHD, SHF, SHISA3, SHISA7, SIDT1, SIGIRR, SIK3, SIRT3, SKIDA1, SLAIN1, SLAIN2, SLC10A6, SLC12A1, SLC12A8, SLC12A9, SLC17A3, SLC1A7, SLC22A13, SLC22A15, SLC22A23, SLC22A3, SLC22A5, SLC22A6, SLC25A12, SLC25A23, SLC25A24, SLC25A36, SLC25A37, SLC25A39, SLC25A41, SLC25A52, SLC26A4, SLC27A5, SLC27A6, SLC29A1, SLC29A4, SLC2A13, SLC2A14, SLC2A5, SLC30A10, SLC31A1, SLC35C1, SLC35G2, SLC35G6, SLC36A1, SLC37A2, SLC38A10, SLC38A6, SLC38A7, SLC38A9, SLC39A11, SLC39A12, SLC39A3, SLC39A8, SLC44A5, SLC45A1, SLC46A3, SLC5A12, SLC5A4, SLC5A7, SLC6A5, SLC6A6, SLC71A2, SLC7A2, SLC7A8, SLC8A3, SLC9A8, SLC9B1, SLC9C2, SLCO1A2, SLFN12L, SLIT2, SLN, SLX9, SMAD9, SMARCD1, SMC2, SMCHD1, SMIM17, SMIM22, SMIM30, SMIM32, SMIM45, SMIM8, SMN2, SMPD1, SMTNL1, SMUG1, SNAPC1, SNAPC5, SNCB, SNED1, SNRNP27, SNRPC, SNRPD2, SNRPF, SNTG2, SNX10, SNX11, SNX18, SNX19, SNX32, SOCS5, SOCS6, SOHLH2, SORCS1, SORCS2, SORD, SOSTDC1, SOWAHB, SOX10, SPAAR, SPAG7, SPATA2, SPATA20, SPATA31G1, SPATA31H1, SPATA33, SPATA7, SPDYE12, SPDYE2B, SPDYE4, SPHKAP, SPIDR, SPINK2, SPIRE2, SPMIP1, SPNS3, SPOCK1, SPPL2A, SPRING1, SPRN, SPSB2, SPTSSB, SRA1, SRGAP2C, SRP14, SRP54, SRR, SRRM3, SRSF10, SSH2, SSPN, SSR3, SSTR1, SSTR2, ST14, ST20-MTHFS, ST3GAL4, ST7L, STAM, STAM2, STARD13, STARD5, STARD6, STAT4, STAT6, STC2, STEAP1, STEAP1B, STEAP3, STK11, STMN4, STOM, STON1, STON1-GTF2A1L, STON2, STPG1, STRA8, STRADA, STRIP2, STX1A, STX6, STXBP5, STYXL1, SUCLA2, SUCLG1, SUCLG2, SUCNR1, SULF2, SULT1A1, SULT1A2, SULT1C2, SUOX, SUSD2, SUSD4, SV2B, SWAP70, SWT1, SYBU, SYCE1, SYN3, SYNDIG1, SYNDIG1L, SYNGR1, SYNGR2, SYT4, SYT9, TAB2, TACR2, TACR3, TAFA4, TAPBPL, TARS1, TAS2R30, TAS2R31, TAS2R43, TASOR, TAX1BP1, TBC1D14, TBC1D20, TBC1D26, TBCB, TBPL1, TBX5, TC2N, TCAF2, TCEA3, TCF12, TCN2, TCP11L1, TDO2, TDP2, TDRD7, TEC, TEK, TEKT1, TEKT3, TERF2IP, TEX261, TEX264, TEX29, TEX35, TFEC, TG, TGFA, TGFBR3, THAP3, THAP8, THBS1, THEM6, THEMIS, THNSL1, THNSL2, THOP1, THRA, THUMPD1, TIAL1, TIAM1, TIAM2, TICAM1, TICAM2, TIGD2, TIMD4, TIMM21, TIMP3, TINCR, TKT, TLL2, TLR4, TM2D3, TMC5, TMED3, TMED5, TMED7, TMEFF2, TMEM106C, TMEM116, TMEM126A, TMEM127, TMEM128, TMEM132A, TMEM132C, TMEM150C, TMEM151B, TMEM167A, TMEM170B, TMEM177, TMEM181, TMEM196, TMEM200A, TMEM220, TMEM222, TMEM231, TMEM232, TMEM233, TMEM243, TMEM248, TMEM263, TMEM37, TMEM41B, TMEM45A, TMEM80, TMEM81, TMEM86A, TMEM87B, TMEM97, TMEM9B, TMIE, TMIGD3, TMOD3, TMX4, TNC, TNFRSF11A, TNFRSF14, TNFRSF17, TNFRSF21, TNIP1, TNKS, TNN, TNNI3, TNNT3, TOB2, TOGARAM2, TOM1L2, TOMM22, TOP3B, TOPAZ1, TP53I3, TPD52, TPD52L1, TPGS2, TPM1, TPM2, TPMT, TRAF1, TRAPPC12, TRAPPC2L, TRAPPC6B, TREM2, TREML4, TRHR, TRIB2, TRIL, TRIM2, TRIM22, TRIM25, TRIM29, TRIM44, TRIM49D2, TRIM58, TRIM68, TRIM72, TRIM8, TRIML1, TRIML2, TRIT1, TRMT10B, TRPM3, TRPM7, TRPS1, TRPV2, TSC22D2, TSEN54, TSLIG1, TSLIG2, TSLP, TSPAN10, TSPAN11, TSPAN15, TSPAN17, TSPAN18, TSPAN2, TTC14, TTC23, TTC32, TTC39B, TTC8, TTL, TTLL12, TTLL2, TTLL3, TTLL9, TTN, TTYH2, TUB, TUBB6, TUBGCP3, TUBGCP6, TULP1, TUNAR, TUSC1, TUSC3, TUT4, TVP23C, TVP23C-CDRT4, TWIST1, TXK, TXLNB, TXNDC16, TXNDC5, TXNL4B, TYRP1, TYW1, TYW3, U2AF1L4, U2AF2, UAP1, UBAC1, UBAP1L, UBE2E2, UBE2G2, UBE2I, UBE2L6, UBE2Q2, UBE2U, UBE2Z, UBL3, UBR5, UBXN2A, UBXN4, UCHL3, UCK1, UCP2, UFSP1, UHRF2, ULBP1, ULBP2, UPF3A, UPK3BL1, UQCR10, UQCRH, UROS, USP10, USP17L1, USP17L2, USP17L21, USP17L3, USP36, USP53, UTP6, UTS2, UVSSA, VAMP1, VCPKMT, VDAC2, VEGFB, VGLL4, VIPR1, VIPR2, VNN1, VPS13A, VPS13B, VPS13C, VPS26C, VPS33A, VPS33B, VPS35L, VPS37A, VPS37C, VPS54, VPS8, VSNL1, VSTM2L, VSX1, VTA1, VWA8, VWDE, WASHC2A, WASHC2C, WBP1, WBP2NL, WDR20, WDR27, WDR37, WDR46, WDR6, WDR62, WDR86, WDR91, WDSUB1, WIPF1, WIPI1, WIPI2, WNT2B, WNT5A, WSB2, WT1, WWOX, XKR9, XRN1, XRRA1, YBEY, YES1, YIPF7, YJU2, YJU2B, YPEL1, YRDC, ZAP70, ZBBX, ZBTB20, ZBTB22, ZBTB38, ZBTB40, ZBTB41, ZBTB5, ZC2HC1B, ZC2HC1C, ZCWPW2, ZDBF2, ZDHHC11, ZDHHC11B, ZFAND4, ZFP14, ZFP28, ZFPM1, ZFYVE27, ZGLP1, ZGRF1, ZKSCAN7, ZMAT2, ZMAT4, ZMYND12, ZNF107, ZNF134, ZNF14, ZNF140, ZNF155, ZNF169, ZNF177, ZNF195, ZNF208, ZNF221, ZNF25, ZNF254, ZNF273, ZNF276, ZNF28, ZNF280A, ZNF316, ZNF324B, ZNF329, ZNF334, ZNF33B, ZNF354B, ZNF37A, ZNF396, ZNF404, ZNF417, ZNF445, ZNF468, ZNF471, ZNF483, ZNF492, ZNF496, ZNF501, ZNF502, ZNF514, ZNF518B, ZNF529, ZNF534, ZNF550, ZNF555, ZNF559, ZNF564, ZNF565, ZNF580, ZNF584, ZNF585A, ZNF593, ZNF594, ZNF614, ZNF667, ZNF669, ZNF676, ZNF680, ZNF71, ZNF718, ZNF728, ZNF729, ZNF730, ZNF736, ZNF749, ZNF765, ZNF77, ZNF804A, ZNF804B, ZNF808, ZNF846, ZNF883, ZNF93, ZNF98, ZPLD1, ZSCAN23
Column: 13073_2022_1133_MOESM5_ESM.txt--cisGene
Caption: causal effects of cis-eQTLs on trans-eQTL associations via mediation analysis (Fig. 2B, Additional file **5**)  Additional file 5. Mediation analysis results for candidate trans-eQTLs

Genes (87): ACSL4, AKAP11, AMACR, ANKRD29, ANKRD65, ANKS3, APBB1, ARVCF, ATP11A, BAG6, BCAN, BMS1, C4A, CCNT2, CYP2C8, DCC, DGKA, DHRS4, DHX29, DNAL4, DTX4, FAM47E, FBXL16, FOLH1, FRMD3, GALNT16, GOLM1, GSN, GTF2H4, HADHB, HEATR1, HGF, HLA-C, HMOX2, IFT122, KCTD21, KIF3C, KPNA4, LIMD1, LRRC37A3, MAGEE2, MGAT1, MRPL57, MYRIP, NAA16, NARS2, NECAB2, NUFIP1, NXPH1, PCDHB11, PDE4DIP, PLXDC2, PNPLA7, POC5, PPP1R3B, PRPSAP1, PRUNE2, QPCT, QRICH1, RAB10, RAPGEF4, RGP1, RNF10, RPLP0, SFR1, SIPA1, SLC6A11, SLC8A1, SNPH, STAT4, SYTL2, TAF1D, TCF12, TIPIN, TLE4, TMPO, TRIM35, TRIM38, TRPT1, UNC80, UQCRHL, WWOX, ZEB2, ZFYVE16, ZNF33B, ZNF432, ZNG1A
Column: 13073_2022_1133_MOESM3_ESM.txt--gid
Caption: 1. We generated an eGene list using hierarchical gene-level FDR list [17] (Additional file **3**)  Additional file 3. trans-eGenes with gene level FDR<0.25 in DLPFC

Genes (92): ACSL4, AKAP11, AMACR, ANKRD29, ANKRD65, ANKS3, APBB1, ARFGEF2, ARVCF, ATP11A, BAG6, BCAN, BCAP29, BMS1, C4A, CCNT2, COLEC12, CYP2C8, DCC, DGKA, DHRS4, DHX29, DNAL4, DTX4, FAM47E, FBXL16, FOLH1, FRMD3, GALNT16, GOLM1, GSN, GTF2H4, HADHB, HEATR1, HGF, HLA-C, HMOX2, IFT122, KCTD21, KIF3C, KPNA4, LIMD1, LRRC37A3, MAGEE2, MGAT1, MRAP2, MRPL57, MYRIP, NAA16, NARS2, NECAB2, NOS1, NUFIP1, NXPH1, PCDHB11, PDE4DIP, PLXDC2, PNPLA7, POC5, PPP1R3B, PRPSAP1, PRUNE2, QPCT, QRICH1, RAB10, RAPGEF4, RGP1, RNF10, RPLP0, SFR1, SIPA1, SLC6A11, SLC8A1, SNPH, STAT4, SYTL2, TAF1D, TCF12, TIPIN, TLE4, TMPO, TRIM35, TRIM38, TRPT1, UNC80, UQCRHL, WWOX, ZEB2, ZFYVE16, ZNF33B, ZNF432, ZNG1A
Column: 13073_2022_1133_MOESM4_ESM.txt--pid
Caption: via a permutation-based scheme [9], and provide the trans-eQTL list at FDR<0.25 (Additional file **4**)  Additional file 4. trans-eQTLs with permutation FDR<0.25 in DLPFC

Genes (511): AAMP, ABAT, ABCG1, ABRAXAS2, ACSL4, ADCY2, ADD1, ADGRF5, ADISSP, AGBL5, AKAP11, AKIRIN2, AMACR, ANAPC4, ANGPTL1, ANKAR, ANKRD17, ANKRD29, ANKRD36, ANKRD65, APBB1, APP, ARFGEF2, ARHGEF10L, ARID2, ARID3A, ARL10, ARL14EP, ARMCX4, ARRDC1, ARSK, ARVCF, ASNSD1, ASTN2, ATG2B, ATP11A, ATP5F1C, ATP6V1A, ATXN7L2, BAG3, BAG6, BAZ2A, BBS12, BCAN, BCAP29, BCAT1, BLTP3A, BMS1, BPHL, C1QB, C4A, CACYBP, CALD1, CAMK2G, CAMLG, CANT1, CARMIL3, CARNMT1, CBL, CC2D1B, CCDC125, CCDC149, CCDC78, CCNT2, CD74, CDH2, CDK5R1, CDK5R2, CDKL5, CELSR2, CEP44, CHLSN, CHST2, CIAO3, CKMT1A, CLDND1, CNPPD1, COA5, COG3, COG4, COL6A1, COLEC12, COMMD10, COQ8A, CPAMD8, CPED1, CREBRF, CRLF1, CRY1, CSDE1, CTR9, CUBN, CYBRD1, CYP2C8, DALRD3, DCAF15, DCC, DCTN2, DCXR, DDIT3, DDX31, DDX3X, DGKA, DHFR2, DHRS4, DHX29, DNAL4, DNM2, DNTTIP1, DOCK4, DPH3, DPY19L4, DRC11, DRC8, DTX4, DUSP4, EED, EEF1G, EHMT2, EID2B, EMC2, EML2, EML5, EOLA1, EPHX1, ERO1B, ETFDH, EXOC7, EXTL1, FADS1, FAM47E, FARSB, FASTKD4, FBLL1, FBXL16, FBXO41, FBXW11, FES, FMNL1, FOLH1, FREM2, FRMD3, FRMPD4, G2E3, GAB1, GABRD, GAD2, GALK2, GALNT16, GALNT2, GAN, GFRA2, GIN1, GLIPR1, GNPDA2, GOLM1, GPCPD1, GPR107, GRHL1, GRM4, GSN, GSTO1, GTF2H2C, GTF2H4, HADHB, HAUS4, HEATR1, HECTD3, HGF, HIBADH, HLA-C, HMGB1, HMGN4, HMOX2, HNRNPUL1, HPS3, HSP90AA1, IFT122, IGLON5, IL1RAP, ILF2, ILF3, IMPDH2, INTS2, ITGA8, IVNS1ABP, JAK3, JAKMIP1, JMJD4, KAT14, KCMF1, KCNAB1, KCTD21, KDM4C, KDM6A, KIAA1549L, KIF17, KIF24, KIF3C, KIFC2, KIRREL3, KLHDC8B, KLHL21, KLHL42, KLHL5, KPNA4, LAPTM4A, LDHD, LIG4, LIMD1, LRFN5, LRMDA, LRRC2, LRRC34, LRRFIP2, LTBP4, LURAP1, LYPD6, MAGED2, MAGEE2, MAN1B1, MAPK12, MAPT, MARCKSL1, MARK1, MCCC2, MDC1, MDH1B, MEGF6, MEGF8, MFSD8, MGAT1, MLLT11, MMP24, MOGS, MRAP2, MRFAP1, MRPL36, MRPL57, MRPS16, MRPS26, MRPS7, MTMR10, MTMR9, MTRR, MTURN, MYO1E, MYO5A, MYRIP, NAA16, NAGK, NARS2, NAXE, NCOA5, NCOR1, NDFIP2, NDST3, NDUFA1, NDUFA3, NDUFB7, NECAB2, NEK6, NELFB, NEURL4, NEUROD6, NIBAN1, NIPA1, NOM1, NOS1, NR1H2, NRIP2, NRSN1, NRXN3, NT5C3A, NTN4, NUFIP1, NVL, NXPH1, OLFM1, OPTN, P2RX5, PAK1, PALS2, PAMR1, PARP12, PARVA, PCDHB11, PCDHGC3, PCSK1, PDCD5, PDE11A, PDE4DIP, PDGFA, PDIA3, PDK1, PDK4, PDP1, PDPR, PELI2, PFKP, PFN1, PHLDB1, PHYHIPL, PHYKPL, PIEZO2, PIGBOS1, PLAAT3, PLXDC2, PLXNA2, PLXNA3, PLXNA4, PMPCA, PNPLA7, PNPT1, POC5, PPARD, PPIL6, PPP1R16A, PPP1R3B, PPP3CA, PPP4R4, PRCP, PRDM5, PRKCZ, PRPF18, PRPSAP1, PRUNE2, PSMD1, PSMD6, PSME2, PSMF1, PUM1, QPCT, RAB10, RAB30, RAB39B, RAB5B, RAMP1, RAP1GAP, RAPGEF4, RBM10, RBMS1, RBMXL1, RDX, RELA, RFC2, RFLNB, RGP1, RGS3, RHOA, RHOT2, RNF10, RNF150, RNF5, ROBO2, ROCK1, RPA2, RPL28, RPL30, RPL7A, RPL9, RPLP0, RPS20, RPS6KA3, RPS6KA4, RPS9, RSBN1, RUVBL1, SAFB, SART3, SCLY, SCMH1, SCPEP1, SCRN3, SDR16C5, SEC61B, SELENOM, SETD2, SFR1, SH3PXD2B, SH3TC2, SHFL, SHROOM2, SIPA1, SLC15A4, SLC22A15, SLC25A12, SLC25A26, SLC2A1, SLC35G1, SLC39A14, SLC45A1, SLC4A1AP, SLC6A11, SLC8A1, SMARCC1, SMARCD1, SMIM15, SMIM26, SNAP91, SNPH, SORCS1, SORD, SOWAHA, SOX13, SPP1, SPTBN2, SPTSSB, SRRT, SRSF3, SRSF9, STAT3, STAT4, STRN4, STYXL1, SUDS3, SUPT16H, SUPV3L1, SYNE1, SYNE2, SYTL5, TAF1D, TAF4, TBC1D9, TBPL1, TCEAL7, TCF12, TCOF1, TDP2, TECTA, TEF, TEX261, TINCR, TIPIN, TLE4, TLR4, TM9SF4, TMEM100, TMEM138, TMEM14C, TMEM164, TMEM168, TMEM184B, TMEM204, TMEM245, TMPO, TNFRSF25, TNKS2, TOPORS, TPMT, TPST1, TRERF1, TRIM35, TRIM38, TRIM4, TRMT11, TRPC1, TRPT1, TTC12, TTC38, TUBB4B, TUBGCP6, TXNRD1, UBAP1L, UBAP2L, UBE2E3, UBR1, UBXN2B, UNC80, UQCC6, UQCR11, USP21, USP49, USPL1, UTRN, VAMP3, VOPP1, VSTM2A, WASHC2A, WHR1, WWOX, XAB2, YJEFN3, YOD1, YTHDF2, ZBTB34, ZBTB4, ZC3H14, ZCCHC10, ZCCHC12, ZCCHC9, ZEB2, ZFP3, ZFYVE16, ZFYVE28, ZHX1, ZNF140, ZNF24, ZNF286A, ZNF329, ZNF33B, ZNF354A, ZNF404, ZNF432, ZNF513, ZNF678, ZNF718, ZNF74, ZNF800, ZNF883, ZRANB1
Column: 13073_2022_1133_MOESM2_ESM.txt--pid
Caption: multiple testing correction on nominal P-values by limiting pooled FDR values to less than 0.**2**  Additional file 2. trans-eQTLs with pooled FDR<0.05 in DLPFC

Paper: PMC9685876
